Paper: PMC5057266
Source: Rummagene, which extracts columns of genes from supplementary tables. Genes are given as human symbols even where the study used another organism, and not in the table's order.

Column: 12864_2016_Article_3143.nxml--Name; 12864_2016_3143_MOESM2_ESM.docx-0-Phenotype
Caption: this overlap between module genes and chemical exposures by using the Dice coefficient (Eq. **1**)  Phenotypes and chemical exposure classes used in the analysis of module cluster activationP1aP2aC1C2C3C4C5C6
Genes (5): C2, C3, C4A, C5, C6

Column: 12864_2016_3143_MOESM13_ESM.docx-0-Protein
Genes (20): A2M, ACTN1, ANXA1, ANXA7, AR, CASP3, CASP8, CCR1, CD44, CDKN1A, CLU, FLNA, FN1, GSN, ISG15, LCK, LGALS3BP, STAT3, TNFRSF1A, VIM

Column: 12864_2016_3143_MOESM12_ESM.xlsx-AKI_subnetwork_158-Unnamed_1
Genes (158): A2M, ACTN1, ADAMTS1, ADAMTS4, ANXA1, ANXA2, ANXA7, AR, ARID5A, ASF1B, AXL, B2M, BIRC3, BMP4, C2, C3, C5, C7, CASP3, CASP8, CASR, CCL15, CCL2, CCL23, CCL5, CCL7, CCR1, CCT7, CD14, CD44, CDKN1A, CLU, COL4A1, COL6A1, CPSF6, CSAD, CSRP3, DDAH2, DOK1, ELF3, ERAP1, EVA1A, FAS, FBLIM1, FBLN1, FGA, FGB, FLNA, FN1, GAS6, GBP2, GBP7, GCAT, GHR, GSN, HELZ2, HMGA1, IFIT2, IFIT3, IFITM3, IL24, IL6ST, IRF1, IRF6, IRF9, ISG15, ITGB4, ITGB6, KCTD6, KLF5, LBP, LCK, LDHA, LGALS3, LGALS3BP, LGALS9C, LMNA, LRG1, MAP1B, MAP3K1, MAP3K20, MAP4K4, MDK, MDM2, MEP1B, MGMT, MICALL2, MME, MMP14, MX1, MYH9, MYOF, NAMPT, NAP1L1, NOLC1, OAS1, OGA, PAK1IP1, PDGFRA, PDLIM7, PEA15, PLEC, PLSCR1, PPIC, PPL, PRKAG2, PRKCI, PRKCZ, PRLR, PSMB10, PSMB8, PSMB9, PTPN22, PTPRF, RAD18, RAD51, RAI14, RCN2, RIPK3, S100A10, S100A11, SAT1, SDC1, SDC2, SIT1, SLC2A5, SLC39A1, SLC39A14, SLC4A1, SMAD1, SMARCA2, SOCS3, SORBS1, SP110, SPP1, STAMBPL1, STAP2, STAT2, STAT3, STING1, TAP1, TES, TGFBI, THRB, TKT, TNFRSF11B, TNFRSF1A, TRIP13, TRPV5, TUBB6, UBA7, UBE2L6, UGDH, USP18, VIM, WWP1, XRCC4, ZNF467
